Source: Rummagene, which extracts columns of genes from supplementary tables. Genes are given as human symbols even where the study used another organism, and not in the table's order.

Genes (11): ULK1 BECN1 ATG14 ATG13 ATG10 WIPI1 ATG3 ATG101 ATG12 ATG7 ATG5
Column: ijms-23-00891.nxml--Subfamily
Caption: of ATGs in plant species might correspond to the ploidy number of the genome (**Table 1**)  The subfamily distribution of ATGs among different speciesATG1ATG2ATG3ATG4ATG5ATG6ATG7ATG8ATG9ATG10ATG11ATG12ATG13ATG14ATG16ATG18ATG19ATG20ATG27ATG101all

Paper: PMC8776105
